Gene lists read by software from the paper's tables and supplementary files (Rummagene). Names were converted to human gene symbols, whatever the organism studied; row order is not kept.

Genes (10): ADCY4 ADCY5 ADCY8 ENTPD3 ENTPD8 NME3 PIK3R5 PKLR PLCG2 PRKACG
Column: ad-10-4-793.nxml--Gene_symbol
Caption: and downregulated genes in BMMSCs compared to DPSCs are listed in Table 1 and **Table 2**  Top ten up-regulated genes ranked by degree after analysis of Signal-net. (BMMSCs Vs. DPSCs)ENTPD3ENTPD8PIK3R5PKLRPRKACGADCY8ADCY5ADCY4PLCG2NME3

Paper: PMC6675537
